Paper: PMC12090654
Gene lists read by software from the paper's tables and supplementary files (Rummagene). Names were converted to human gene symbols, whatever the organism studied; row order is not kept.

Column: 13048_2025_Article_1688.nxml-Table_1-Gene
Genes (20): AFM, ALOX12, APOL2, ARFRP1, CORO1A, GCHFR, GLA, HBA1, HBA2, MCAT, NDUFA12, NDUFAF2, NDUFB1, OXSM, PPP1R9B, RPL36A, RRBP1, S100B, SV2A, WDR74
